Gene lists read by software from the paper's tables and supplementary files (Rummagene). Names were converted to human gene symbols, whatever the organism studied; row order is not kept.

Genes (486): FCN1, REL, FGD2, RALBP1, DAB2, CYFIP1, MRPL40, COMMD3, HSP90B1, SIRPA, UBE2D1, DNAJB4, CD52, POLD4, ATP1B1, CTSC, KLF2, RGL1, IFNGR1, HLA-DPB1, GLRX5, KIAA0930, LGMN, ARRDC2, GNAS, ADAP2, TLR4, SLC12A5, PLTP, PRKCA, SNX18, MARCKS, RNF213, HLA-C, FEZ1, MKNK1, SOD2, PFKL, CLTC, PMVK, MYO9B, SOX4, S100A4, RAP1B, NEK6, SYNGR2, LSP1, PDXK, GLIPR2, ZFP36, PDIA6, COMMD4, RIPK2, CD74, TXNL4A, MAP3K8, FTL, TTYH3, FRMD4B, SMIM7, PPP1R14B, SIGLEC10, IL1B, NENF, UTRN, PTPN1, STXBP2, MRPL17, BLVRB, NDUFV3, CHCHD7, MS4A7, EFHD2, C6orf62, ARAP1, PRDX4, MZT2B, GGA2, MT-ATP8, IER5, CSF1R, SLC7A8, NAA20, RPL17, CYBB, LMO4, CD163L1, VKORC1, UBE2M, PLCB2, LRRFIP1, FOSL2, NECTIN2, KCTD12, NDUFC2, ABCA1, PPP1R9B, ARHGAP4, BCAT1, TCEAL4, PSMB10, PEPD, HPGDS, EMP3, AP1S2, CD55, PLSCR1, MAFB, FRMD4A, RBM5, GNB4, CD163, TM9SF3, AHNAK, PSMB9, NDUFB8, ATF3, UBE2S, CX3CR1, HLA-DRB5, RAB3IL1, IFITM2, HDGF, SENP6, MGST3, CTSZ, SPRED1, NUDT3, SGPL1, IFRD1, SPATS2L, PABPC1, PLXNB2, MT-ND4L, RAB32, ATOX1, BAZ1A, ZFHX3, RPL36A, HLA-DQA1, RNASET2, FGR, IGF1, ARHGAP18, NUCKS1, SFMBT2, KHSRP, G3BP1, A2M, ATP6V0C, CDV3, FLOT1, MPEG1, RAB21, PPM1N, TIMP2, FOLR2, ACP2, PRDM1, HLA-DQA2, MT2A, NOP56, KDM6B, MNDA, HSPA1B, UBAC1, PTMS, HNRNPAB, TRIM28, CD36, GATM, HSPA1A, SRSF9, BTG1, IL6ST, RPL31, AIG1, GYPC, IL1RN, S100A10, SLCO2B1, JUN, CEBPD, RABEP1, AP3D1, GNPTAB, SRGAP3, FERMT3, FTH1, ABHD17A, AXL, CSF3R, PRR13, PLD4, AP2A2, FUOM, GAS6, AKR1B1, RAB11FIP1, SUMF2, TMEM259, VIM, GPR183, ARF5, BIRC3, RHOB, TMED9, DUSP2, CEBPA, RASSF5, DNAJC4, CNDP2, CBX1, CYTIP, GSPT1, MMP9, PGP, RRBP1, MIF, SH3BGRL3, CD44, LIPA, CHMP1B, USF2, GPR34, NME2, BRI3, GPRIN3, NDUFAF8, DDIT4, CHD9, TRABD, CD81, CD93, FAM50A, IGSF6, CBX5, PSME4, TCF4, CD83, RIN3, NME4, NUDT14, YPEL5, FPR1, NFKBIZ, PRDX2, PILRA, NASP, C19orf38, RPS20, HSPA6, DNPH1, TCP1, TLE5, MAP4K4, SNX6, PCBP2, RPL13A, ETFB, SLC40A1, BLVRA, C1QC, STK17B, TKT, SERPINB1, SELENOK, ARL4C, LTB, ACTB, NECAP2, SRGN, PLAUR, CTSD, ZSWIM6, CD63, RAC1, MCOLN1, SOD1, PPA1, AAK1, SMIM30, NRIP1, NFKBIA, JUNB, S100A9, BEX4, VEGFB, TNFAIP3, SELENOP, MLEC, GABARAP, STING1, ITPR2, SCAMP2, EHBP1L1, LYZ, PLBD1, SDF2L1, PSMC4, SERPINH1, IQGAP2, UNC93B1, LTA4H, FLNA, BIN1, ANXA1, RB1, PPP1R10, ICAM3, GNAI2, CFP, AGR2, SLC15A3, CAMK1, NFKBID, PCM1, CREG1, C1QA, GOLGA4, CDKN1A, CLEC10A, PREX1, GNB1, GAA, TTC1, EI24, OAZ2, MAZ, SLC2A3, EIF3L, LY96, MACF1, LAMP1, IER5L, LGALS3, GIMAP1, MXD4, RPLP0, INTS6, DPP7, STUB1, CD48, NBEAL1, TNFSF13B, RPS17, CNN2, KRTCAP2, MGMT, WARS1, BST2, EBI3, MYADM, SNRNP200, MS4A4A, IL2RG, HEXA, S100A6, NAIP, OFD1, TSPO, TFEC, RALA, CRIP1, MCL1, BAG3, EMD, EHD4, WASF2, NAMPT, SERPINA1, KLF4, EPB41L2, UBTF, NRP1, LGALS2, TIMP1, H1-10, MCUR1, FEZ2, TBXAS1, RNASE1, ITM2C, ALYREF, EPB41L3, PTPRJ, PLP2, ITM2B, SMCO4, C1QB, F13A1, BMP2K, BEX3, HES1, LPAR6, AP1B1, FCGRT, TAGLN2, UQCC2, PCBD1, NRP2, SERPINB6, NCKAP1L, LAIR1, CHORDC1, PIK3R1, FUCA1, C3AR1, PLCG2, LARP1, SOCS3, CD37, DDX24, AKIRIN2, NCOR2, ABCE1, UQCC5, QKI, CHD4, CHCHD10, HLA-DQB1, FOS, ELOVL5, KLF6, MRPL12, WASHC4, FXYD5, CCS, IFITM3, CSTA, SIGLEC1, PLEKHO1, MAP2K2, PLXND1, CLTA, TAF10, SIPA1, CD14, JAML, PARP1, SNX29, NME1, MAF, C1orf162, CD84, NAGK, NPL, GAMT, DST, CLIC2, CXCR4, NEU1, GTF2I, EEF1A1, PLVAP, ALDH2, NCK1, CYTH4, HMOX1, HIF1A, TSPAN4, GNPDA1, LMNA, MRC1, RAP2B, MANF, CMTM6, PSMA6, FSCN1, SLC25A6, SRRM2, EVI2B, MTUS1, STAB1, ICAM1, PLD3, AIF1, DNAJA4, MTHFD2, CD59, COLGALT1, WWP1, SLAMF8, RPL7, C1orf122, CTSL
Column: pnas.2508184122.sd05.xlsx-Dataset_S5_human_early_vs_late-Unnamed_0

Paper: PMC12541397
